Paper: PMC8211427
Source: Rummagene, which extracts columns of genes from supplementary tables. Genes are given as human symbols even where the study used another organism, and not in the table's order.

Column: Data_Sheet_1.docx-0-gene
Caption: 1.49; 95% CI = 0.99–2.21 were also independently associated with OS (Figures 8A–C and **Supplementary Table 7**)  Raw data from the 235 patient samples of Cox analysis  Click here for additional data file
Genes (552): PIK3IP1, PPP2R5A, TOR1A, ITGA6, TP53I11, SLC22A23, FITM2, YIPF3, HLCS, DENND5B, AGMAT, OASL, CALCOCO2, ITCH, MAN1A1, NRCAM, EMP1, DOK4, PLOD1, SREBF1, KCNE3, ZNF764, EXOSC8, FBXO21, ZNF251, VMO1, XPA, SBDS, TMEM164, MAST3, DHODH, SHROOM1, SMAP2, PHC2, GPX7, EXOSC9, ASNS, MTHFS, MTHFR, C5AR1, TARBP1, PLEK, KLF11, CCDC88A, SIPA1L2, ADM, NRBF2, CLYBL, NDEL1, SOD2, CANT1, STMN3, IDH1, ADIPOR1, RAMP1, UBE2C, ZNF195, QPCT, SIRT3, EID1, CD83, ITPK1, ZCCHC14, FHIT, NFE2L3, DBN1, GPATCH4, FAM162A, HTATSF1, TOMM20, SERPINE1, IMPDH1, FANCF, BIRC3, HP, RHOBTB1, THBD, SNRPF, AQP3, RP9, ELP2, MBOAT7, ACSL1, ST6GAL1, PJA1, MUC20, ORM2, ATP1B1, ABHD4, C1QA, MYL9, NAMPT, UBL7, VSIG4, SIN3B, PICALM, CYBRD1, IRS2, LUC7L3, HSPA14, HACL1, GGA2, TSC22D4, PPP1R15A, LMO7, AP3M2, FLOT1, NADK, CUEDC1, SNX11, CSNK1D, AQP9, AXIN2, SULT1B1, TGFB1, ZNF787, DUSP12, IRF1, FAM53B, HSD17B8, PPM1F, ARID5B, RTN2, MYC, PIGX, SECTM1, DCAF4, CTSS, GABARAPL1, DNAJC10, RPA3, DDR1, DDX42, SEC62, ATP6V0B, ANKRD13D, SNRPA1, ZNF395, NT5DC1, ATG2A, IDS, LPAR2, MTR, EPHX2, MAPKAPK2, RALBP1, LMNB1, SIK3, EIF3M, TMEM45B, ITGA5, VNN1, GAB2, CPD, SEMA3B, IBTK, SHMT1, IQCB1, KPNA1, TLR4, DNAJC16, PPIL1, QKI, PPA2, C3orf18, NDRG2, SSB, CEACAM1, RNF24, CYP27A1, PLSCR1, SLC15A3, SMARCB1, NUP98, C3orf62, CD248, RPS5, MAGED1, FCGBP, DGAT2, METTL1, GNAI2, PER3, ABHD3, FAM120A, ABCA1, TMC4, SPRYD4, LEF1, BZW2, PHF14, CHPF2, GNMT, S100A11, RCL1, ABCD1, CASK, ALPL, THRAP3, TUBA4A, PACSIN2, UBXN2B, UBN1, ALKBH2, TOP1MT, SLC12A9, EIF4B, IRF7, PDCL3, CHST11, TRIB1, LIMK2, RAC3, PTPRK, CDC42SE1, PDX1, LDLR, MDC1, PLAUR, ELAVL1, KDSR, CD46, ABHD5, IFIT3, KICS2, WDR75, LANCL1, ZNF302, MCL1, IP6K1, ARMC1, SOCS3, AOC3, TNFSF10, AGTRAP, RXRA, ASL, TPST1, RBM17, NPAS2, IL6ST, HPS4, ECHDC3, NUP107, CRISPLD2, EEIG1, MAN1C1, KRT23, DUSP1, ARID3A, DNM1L, EPS15L1, HNRNPA1, ADIPOR2, RHOG, CRAT, SIRT6, PAIP2B, PAQR8, MYO1F, APOBEC3B, IL1R2, PHGDH, PLCB2, LCN2, ORM1, FGR, ABHD2, RMND5A, KIF11, APCDD1, FAAH2, N4BP2, MORC2, CENPH, CHMP1A, ACYP1, ADISSP, PGS1, PTP4A3, IKBIP, HSPA1A, LRP10, HAAO, CSAD, MAP7, TTLL4, UPB1, FOS, IRF2, HABP4, IL13RA1, TNFRSF1A, CHCHD7, PCYOX1, PTMA, JUNB, RRS1, FABP5, POLG2, CDA, HHAT, APOL1, NT5E, RRN3, PDLIM7, SERPING1, HNRNPA3, RNF157, KANK1, PRRG4, SEC63, GATM, LRIG1, GON4L, FKBP1A, ZNF563, TCEA3, ANGEL2, CXCL2, STX11, SLC20A2, OSGIN1, MAGOH, RNF213, SLC43A2, COTL1, CAPRIN1, TMEM41B, SPAG9, TRIM25, PMEPA1, PRKCA, CTBS, RHOB, GK, HNRNPU, GLT1D1, LPCAT1, POLR2K, ZFAND3, TCERG1, NFKB2, HKDC1, GRPEL1, RRP15, BCL6, HSPA1B, IL1R1, B4GALT5, ERGIC1, FBLN5, CYP4F2, RFFL, USP14, RALA, ARG1, RAB27A, GNS, BSG, OPLAH, SWAP70, PABPC1L, ANKS6, HOOK1, PHF10, HLA-DOA, TMEM209, PNPLA6, ZFP62, PAK1, TMEM140, RBM19, SLC7A1, ZFTRAF1, KLHDC8B, SMARCE1, PHLDB3, UPF3B, TRANK1, CDCA7L, SHKBP1, CYP2J2, PSAT1, UBR2, RARA, PYGL, ZFYVE1, PPP2R5B, TAGLN2, PITPNA, IFIT2, CYCS, BTNL8, NUCKS1, NOP58, OCIAD2, FOXO1, PRKAG2, ACOX1, TMEM8B, SLC2A3, CSRNP1, TMEM25, OCRL, ASB13, NDUFAF2, RAB24, NPM1, NOSIP, METTL3, HCK, FOXK1, MRTO4, TRIB2, BCL3, LEPR, SLC38A1, PFKFB3, RSAD2, SYNJ2BP, PPIL4, MIDN, CPNE7, TYK2, ABCG1, NAE1, HSF2, GADD45B, BMAL1, MAP1LC3B, ATIC, G6PD, POLR1E, PRF1, F12, SLC6A6, LARP4, AVIL, LRG1, DHX34, OAZ2, C1RL, RORA, KLF12, NUCB2, CEP68, CD200, FBXO28, OFD1, MYBBP1A, BRWD1, MSL1, NUDCD1, SIRT1, NUCB1, TMEM120A, ANAPC4, CHST7, HK3, RGL3, PPT1, ZBTB7B, REPS2, C4BPA, JDP2, USP36, HAL, ECE1, YTHDC1, ECHDC2, ELL, AK3, ATP8B2, LATS2, HSPA6, DENND4A, PPP4R1, PILRA, PSMD8, STAT3, PSD4, SLC45A4, NSFL1C, DDX24, MED25, PEBP1, RAB20, EIF3E, TMEM88, HBP1, OGG1, ZNF165, BEX2, NR3C2, AP1G1, TP53INP2, SLA, IL1RAP, RAB3D, RTN3, AOAH, SH3PXD2A, CPPED1, CABYR, PPP1R3B, CSNK1E, LYNX1, IL1RN, MTA3, BRIX1, REPS1, MPZL1, SLC6A12, ZNF552, DYRK2, CHIC2, INHBB, TEF, XPR1, ABCA7, ARV1, ZCCHC17, RHCG, CST7, CYP4V2, DVL3, SH2B2, GCSH, RPL14, C1QB, SFXN2, MXD3, FOXJ1, EXTL3, METTL5, RYBP, BCKDHB, CORO1C, CFLAR, NR1D1, RPS23, THEM4, NET1, ACADSB, OXNAD1, HPRT1, WIPF2, VTA1, TCF7, EHMT2, SLC25A37
